Paper: PMC11224884
Source: Rummagene, which extracts columns of genes from supplementary tables. Genes are given as human symbols even where the study used another organism, and not in the table's order.

Column: medi-103-e38652.nxml-Table_1-Number; medi-103-e38652.nxml-Table_2-Clinical_guideline
Genes (6): BAG6, C6orf47, CLIC1, GPANK1, MSH5, PRB3
